Paper: PMC12267286
Gene lists read by software from the paper's tables and supplementary files (Rummagene). Names were converted to human gene symbols, whatever the organism studied; row order is not kept.

Column: DataSheet1.docx-0-Gene
Genes (18): ADAM7, BAG1, BAX, BCL2, BMP7, CASP14, CASP3, CCL22, GAPDH, IL10, IL4, IL5, NANOG, POU5F1, SOX10, SOX2, TREM1, TYRP1
